Paper: PMC10953826
Source: Rummagene, which extracts columns of genes from supplementary tables. Genes are given as human symbols even where the study used another organism, and not in the table's order.

Column: DataSheet1.docx-0-Gene
Genes (34): PAF1, TCF3, PRSS2, TGFBR2, EPCAM, CELA3B, AMY2A, BMP7, NOTCH2, NR5A2, PPARG, CEL, CD44, PTF1A, HES1, CPA1, DICER1, BHLHA15, KRT19, MYC, TGFB1, RUNX1, PNLIP, IGF1, SMAD3, AKT3, ITGB1, RBPJL, EGFR, CELA1, PDE3B, MMP14, ERBB2, IGF1R

Column: DataSheet1.docx-0-Gene_1
Genes (14): CFTR, CPA2, KRT19, PRSS1, CTRB2, CEL, ALB, AQP1, DEFB1, PNLIP, SPP1, REG1B, TSPAN8, ALDH1A3
